Source: Rummagene, which extracts columns of genes from supplementary tables. Genes are given as human symbols even where the study used another organism, and not in the table's order.

Genes (13): GLS, GPX1, CS, SLC7A11, GPX4, ACVRL1, ZEB1, LILRB3, MAT2A, GCLC, GSTP1, KLF2, TKT
Column: main.nxml-Table_2-Target

Genes (9): TALDO1, GSTP1, MGST1, GPX1, CHAC1, GPX4, SOD1, GCLM, MIOX
Column: main.nxml-Table_4-Redox_Enzymes_Affected

Genes (5): GCH1, SLC7A11, GCLC, PHGDH, GPX4
Column: main.nxml-Table_6-Redox_Enzymes_Affected

Paper: PMC12150168
